Paper: PMC11435203
Gene lists read by software from the paper's tables and supplementary files (Rummagene). Names were converted to human gene symbols, whatever the organism studied; row order is not kept.

Column: pharmaceutics-16-01225.nxml-Table_1-Sample_Code
Genes (5): C5, C4A, C3, C2, C6
